Paper: PMC13638769
Source: Rummagene, which extracts columns of genes from supplementary tables. Genes are given as human symbols even where the study used another organism, and not in the table's order.

Column: v1.xml-TABLE_3-RNA_type
Genes (25): AAK1, AFF4, AK2, ANK3, BZW2, CD96, CHMP7, CSTF2T, CYB561A3, EXOC6B, FEM1B, GGA2, GGNBP2, KCTD9, LANCL1, MDN1, NKTR, PDCD6, SCML4, SETDB2, SH2D1A, SIKE1, SP140L, TMX4, TXLNA

Column: v1.xml-TABLE_4-Gene_name; v1.xml-TABLE_4-Ensembl_ID
Genes (36): ANGPT1, ARHGEF7, ARMCX3, CAMKK2, CD28, CDC14B, CDC42BPA, CDK5RAP2, CEBPG, CENPT, CEP162, CHMP6, CMTR1, CRCP, DUSP16, EIF1AX, EIF6, FLNB, GPR65, GRSF1, MIOS, PAG1, PIH1D1, PPIL2, PREPL, R3HDM1, RBM28, SKAP1, SPATA13, STARD3, TAB3, TGM2, TMEM64, TMX4, TUBGCP3, ZBTB37
